Paper: PMC12255712
Gene lists read by software from the paper's tables and supplementary files (Rummagene). Names were converted to human gene symbols, whatever the organism studied; row order is not kept.

Column: 41598_2025_10114_MOESM1_ESM.docx-0-Accession_Symbol_Fold_Change_Description_Upregulated_protein_expression_1
Genes (198): ADD2 AHSP AMY1A ANK1 APOA4 ASPN ATP7B AURKAIP1 BCL7B BICD1 BOD1 BPGM BUD31 BYSL C4B CA1 CCNL1 CEBPZ CELA2A CFD CHEK2 CHFR CISD1 CIT COL14A1 COL6A1 COL6A2 COL6A3 COL6A5 CPA1 CPB1 CRYAB CSRP2 CTR9 CTRC DCAF16 DCTPP1 DDX55 DHX35 DMTN EGLN2 EMG1 EMILIN1 ENPP6 EPB42 EPN1 ERICH5 EZH2 FAM133A FANCM FBXO45 FCGBP FETUB GGH GTF2F1 GYPA H1-1 H1-5 HAUS4 HBA1 HBB HBD HBE1 HBG1 HBQ1 HSPB6 IQGAP3 ITGA7 JAG1 JMJD1C KIN KNTC1 KRR1 LAMA3 LAMB3 LDLR LTBP1 LTBP4 LY6H MAD2L1 MAP4 MCM3 MCM5 MCRS1 MPHOSPH10 MPP1 MRPL14 MRPL33 MSH6 MYL9 NCAPD2 NCOA4 NDUFS6 NGEF NIP7 NOC2L NOL8 NOM1 NOP2 NSA2 NT5DC3 OLFML3 OVOL2 PAK1IP1 PCM1 PCSK1 PDS5A PES1 PF4 PFKFB3 PHIP PKLR PLPP2 PM20D2 PNLIP PNO1 PPP1R10 PRMT3 PRPF38A PRPH PRTFDC1 PTGDR2 PUM3 PXMP4 RALB RASSF6 RECQL5 RHCE RNF123 RNPS1 RPL10 RPL13 RPL13A RPL17 RPL19 RPL21 RPL22L1 RPL24 RPL26 RPL27A RPL28 RPL32 RPL34 RPL35 RPL37A RPL38 RPL4 RPL7L1 RPLP2 RPP14 RPP38 RPS17 RPS18 RPS20 RPS23 RPS24 RPS25 RPS27A RPS29 RPS6 RRP1 RRP15 RRP9 SCAF8 SDAD1 SH3BP2 SHMT1 SLC14A1 SLC2A1 SLC35E2B SLC4A1 SLC5A5 SNCA SNRPB SNRPD1 SOX9 SPINT2 SPOUT1 SPTA1 SPTB SRFBP1 SRRM1 TCEA3 TIMELESS TNXB TSEN34 TTC9C TTLL4 TUBB2B UBR7 URB1 WDR12 WDR5 WDR6 YJU2 ZC3H18 ZNF648 ZWINT

Column: 41598_2025_10114_MOESM2_ESM.docx-0-Accession_Symbol_Fold_Change_Description_Upregulated_protein_expression_1
Genes (203): ACAT1 ACO2 ACSM6 AMACR AMY1A APOA4 APOBEC3B ATAD2B ATP4A AURKA B3GNT6 BAZ1A BCKDHA BHMT BRWD1 CADM2 CBLIF CDK1 CELA2A CELA3B CHEK1 CHTOP CISD1 CKB CKM CKMT2 CLYBL COL4A1 COL4A2 COL4A6 COL7A1 COX5B CPA1 CPA2 CPB1 CSTA DBT DDC DDX21 DDX39A DQX1 ECHDC2 ECT2 EFEMP1 EFEMP2 EIF5A2 ELF3 EMILIN1 ERCC6L ETFDH FABP3 FABP4 FAM133A FANCD2 FAR1 FASN FAU FBN1 FBN2 FDFT1 FERMT1 FTH1 FTL GLUL GPATCH8 GPR155 GPT GTF2F1 GUF1 H1-1 H1-5 H3-4 HIRIP3 HMGB3 HNF4G IDH2 IQGAP3 KIF11 KIF15 KIF20A KIF4A KIFC1 KNTC1 KPNA2 LAMA3 LAMB3 LAMC2 LDHD LENG9 LTBP1 LTBP4 LYAR MAD2L1 MAN2B2 MCCC1 MCM2 MCM3 MCM4 MCM5 MCM6 MCM7 ME3 MELK MFAP2 MLYCD MRPL33 MT-ND3 MUC13 NCAPD2 NCAPG NDUFA10 NDUFA13 NDUFA2 NDUFA3 NDUFA7 NDUFAB1 NDUFB1 NDUFC2 NDUFS2 NDUFS4 NDUFS6 NDUFS8 NIP7 NOLC1 NOP2 NPM3 NPNT NUS1 ORMDL2 OXCT1 OXSM PBK PES1 PGA4 PLCL1 PLD6 PLPP2 PM20D2 PNLIP POLA1 PRPF40A RBM34 RNPS1 RPF1 RPL10 RPL13 RPL13A RPL17 RPL21 RPL22L1 RPL24 RPL26 RPL27A RPL28 RPL29 RPL31 RPL32 RPL34 RPL35 RPL36AL RPL37 RPL37A RPL38 RPL4 RPL8 RPS17 RPS19 RPS20 RPS23 RPS25 RPS6 RRM2 RRP15 RRP9 SCARB1 SLC16A3 SLC26A9 SLTM SMC2 SMC4 SNRNP27 SPINT2 SQLE SRRM1 SRSF4 SULT2A1 SURF6 TCF20 TCOF1 TFRC TMEM126A TMT1B TNIK TOP2A TRIM14 TRIM50 TRIP13 TRPA1 WDR6 ZCCHC9 ZRANB2 ZWILCH ZWINT

Column: 41598_2025_10114_MOESM3_ESM.docx-0-Accession_Symbol_Fold_Change_Description_Upregulated_protein_expression_1
Genes (356): AACS ACAD10 ACAD8 ACADM ACADS ACADSB ACO2 ACP6 ACSM6 ACSS1 ADH7 ADHFE1 ADSS1 AGMAT AGPS AIFM1 AK3 ALDH1A1 ANGPT1 APOBEC3B AQP4 ATAD2 ATAD2B ATP4A ATP4B ATP5F1C ATP5F1E ATP5MC1 ATP5MF ATP5MG ATP5MK ATP5PB ATP5PD ATP5PO AUH AURKA AVIL B4GALNT2 BCKDHA BCKDHB BDH1 BGN BHMT BIRC5 BMS1 BOLA3 BRIX1 BYSL C1orf35 CADM2 CAMKMT CBLIF CCDC24 CCNB2 CDK1 CEBPZ CENPF CENPH CENPP CFAP99 CHD1 CHFR CIP2A CIT CKB CKMT2 CKS1B CLIC3 CLIC6 COA3 COL4A6 COL6A5 COL7A1 COX4I1 COX5B COX7A2 COX7C COX8A COXFA4 CPA2 CPE CS CSTA CYB5R1 CYCS CYP51A1 D2HGDH DDT DDX21 DECR1 DHFR DHRS7 DHX33 DIAPH3 DKC1 DNMT1 DQX1 DUOX2 DUSP19 ECHDC1 ECI2 EIF5A2 EMILIN1 ENPP6 EP300 EPCAM EPHA2 ERCC5 ETFRF1 EZR FABP3 FANCD2 FAR1 FASN FAU FBN1 FBN2 FDFT1 FEN1 FH FKBP10 FTH1 GALNT1 GCSH GINS1 GLB1L2 GLUL GOT1 GOT2 GP2 GPATCH11 GPR155 GPT GPT2 GRPEL1 GSTA1 GSTA3 GTF2F1 GTF2F2 GUF1 H1-5 H3-7 HADH HADHA HAT1 HELLS HIBADH HIRIP3 HMGB3 HMGCS1 HNF4A HPGD ICOSLG IDH2 IGFBP4 IL1R2 IMP3 IMPDH2 IPO4 IQGAP3 ITGA2 JAG1 KIF15 KIF4A KIN KPNA2 KRT20 LAMA3 LAMB3 LAMC2 LDHB LDHD LENG9 LIPF LTBP1 LTBP4 MAD2L1 MBNL3 MCCC2 MCM2 MCM3 MCM4 MCM5 MCM6 MCM7 MDC1 MDH1 ME3 MECR MELK MICOS10 MICOS13 MLYCD MPC1 MPC2 MRPL33 MSH3 MSH6 MSMO1 MT-ATP6 MT-ATP8 MT-CO2 MT-ND3 MT-ND5 MTFP1 MYBBP1A MYO19 NCAPD2 NCAPD3 NCAPG NDUFA12 NDUFA5 NDUFA9 NDUFB1 NDUFB11 NDUFB3 NDUFB4 NDUFB5 NDUFS1 NDUFS2 NDUFS5 NDUFS7 NDUFV1 NNT NOC4L NOL10 NOL12 NOL6 NOLC1 NOP2 NRDE2 NSA2 NT5DC2 OGDH OGDHL PBK PCBD2 PCSK1 PDHA1 PES1 PLEK2 PLPP2 PNLIP PNO1 POC1A POF1B POLA1 POLD1 POLE4 POLR1A PPIF PPIG PPM1K PRDX5 PRIM1 PRPF40A PUM3 PWP2 RAB11FIP2 RAB17 RAB3B RBM34 RDH12 REXO2 RFC2 RFC5 RNF169 RNPS1 RP9 RPF1 RPL10 RPL13 RPL17 RPL21 RPL22L1 RPL26 RPL27A RPL28 RPL29 RPL32 RPL35 RPL37 RPL38 RPL7L1 RPS19 RPS20 RPS23 RRM1 RRM2 RRP12 RRP9 SCG3 SCGN SDHA SERPINB5 SH3GL2 SIL1 SIRT5 SKP2 SLC25A20 SLC25A4 SLC25A5 SLC26A9 SLC27A2 SLC4A2 SLC4A4 SLC5A6 SLC60A1 SLC9A3 SMARCC1 SMC2 SMC4 SNRNP27 SNRPD1 SOX9 SPATA20 SPINT2 SPOUT1 SPPL2B SQLE SRRM1 SRSF1 SRSF4 SRSF5 SULT1A1 SULT1B1 SULT1E1 SULT2A1 TBC1D14 TFRC TIMELESS TM7SF2 TMEM143 TMPRSS4 TMT1B TOP2A TRAF3IP2 TRIP13 TSR3 UBE2C UBE2S UHRF1 UQCC5 UQCRC2 UQCRFS1 UQCRH URB1 VWA5B2 WDHD1 WDR55 XRCC2 ZFAND6 ZNF579 ZNHIT3 ZWILCH ZWINT
